Paper: PMC6420503
Gene lists read by software from the paper's tables and supplementary files (Rummagene). Names were converted to human gene symbols, whatever the organism studied; row order is not kept.

Column: 41419_2019_1472_MOESM2_ESM.xlsx-Sheet1-Gene_Name
Caption: subgroups to ensure the reliability of the results. Compared with sh-Con-T24 cells, 99 and **1**  supplemental material 1
Genes (190): STARD9 SERPINE1 MAGEC1 MAFF ARMC10 STK39 CST3 CTSC SPRY4 SNCA LDAF1 BCAT1 CTNNBIP1 VN1R5 MT-CYB PAWR UNC119B C5orf15 MT-ND1 KCTD10 TFPI2 BCAM COBLL1 MAP1LC3B2 FTL JUND CALCOCO2 NAA20 MCM5 GPHN TOPBP1 RANBP10 LPIN2 MRM3 TAGLN PDE4DIP CHMP2A APOA1 CCN1 AKAP10 CKAP2 CD55 SMAD1 TRAPPC12 C19orf33 FUNDC2 KRT19 GPR180 STING1 SLC35F2 OSTC PHEX HLA-B ACAA2 CELF1 KRT9 FNBP1 MT2A KDELR3 MRPL28 SLC4A10 MIF SEC22B TACSTD2 FUT8 CKS1B UHRF1 SKA3 CMPK1 SERPINB2 IGFBP7 PLGRKT ARL2BP ITPRIP PTGR1 ESM1 SLC4A7 TOMM7 WLS ASF1A RAB24 KIF16B GHDC CORO1A GOLGA1 SLC39A7 TCEA2 CXCL12 STX2 POLE4 VTN KDM2A UCK2 OTUD6A PTK7 IRAK2 CLDN11 VPS37A PGPEP1 DAD1 PABPC5 DDX28 LYPLAL1 CD70 PFN2 UBE2C CD9 CD46 UNC119 EBP TMEM106B HIGD2A FKBP3 SAMD4B CPA4 CISD1 CCNB2 RAN AGO3 TSPO MPP1 NDUFB4 HLA-C HNRNPD MORC3 OAS2 SLC35F6 WAC XTBD1 ATG9A HLA-A GTF2E2 CEP290 SCO1 ARHGEF2 TRMT5 LZTS2 NDUFAF4 SOD2 MT-CO1 MCM7 TCAF1 GSTM4 IL1B CEP170 HUWE1 NUP210 UQCR10 COX6A1 ZWINT PGD AGPAT2 CDK4 NLRP1 SNX16 ALG3 HMGCS1 IL1A METTL21A TIMP2 FEZ1 PDE6D NPRL3 TPMT RADIL GTPBP10 C2orf80 HACL1 ELFN2 NDUFB10 HMGA2 MAEA BTF3 RCN3 TMA7 ABCB10 SEC11C CNN3 ADPGK NCBP2AS2 ARL8A MMP14 HELLS FAM234A EEF1D INPP4A FTH1 CXCL8 BUD23 NFYC

Column: 41419_2019_1472_MOESM4_ESM.xlsx-Sheet1-Unnamed_1
Caption: the regulatory status27, and top 20 proteins were screened out (Fig. 4d, Supplemental Material **3**)  supplemental material 3
Genes (20): TSPO CXCL8 CXCL12 TIMP2 WLS CDK4 CLDN11 IL1B VTN GLS CTNNBIP1 MAEA SERPINE1 HMGA2 CCN1 FTH1 MMP14 GPR180 PHEX RAN

Column: 41419_2019_1472_MOESM7_ESM.xlsx-Sheet1-NAME
Caption: was also screened out by the gene set enrichment analysis of oncogene (Supplemental Materials **6**)  supplemental material 6
Genes (26): TNFRSF10B PTGS2 ATP2B1 SERPINB2 UPP1 IL1B PHLDA1 C2CD5 ITPRIP CXCL8 SLC2A3 SPRY4 MMP14 OXSR1 TFPI2 IL1A CSNK1D AHNAK2 AKAP12 RRP9 ACOT7 SERPINB5 EPHA2 CXCL1 TPM1 CD55
